Paper: PMC3513735
Source: Rummagene, which extracts columns of genes from supplementary tables. Genes are given as human symbols even where the study used another organism, and not in the table's order.

Column: ISRN.ONCOLOGY2012-450267.pdf-1-Gene
Caption: regulation of transcription, and transmembrane while the downregulated genes mainly correspond to transmembrane proteins (**Table 4**)  Gene functional classification (DAVID) of the differently expressed genesGene group 1Kinase/phosphataseDCAKDSIK2ITPKCDAKRIPK4CHKADDR1STK35ACTR3BINO80EPHA1BCRCAMK1DHISPPD2AGene group 2RasRHOBRHOVRASD1RAB17RHOUGene group 3Negative regulation of transcriptionARID5BCOBRA1TH1LFOXD3EID2Gene group 4TransmembranePQLC1RNF215KIAA1305TMEM49F11RRBM8AKIAA0922TSPAN12DGCR2PCDH1LMBRD2GPR65EVI2BRTF1TMEM19GPR155OSMRTMEM97PTPRE
Genes (13): ACTB ANGEL2 CCN1 CYP2D6 DUSP1 DUSP9 EVI2B FAABTP FOSB GAPDH MAPK3 PTPRE RASD1

Column: ISRN.ONCOLOGY2012-450267.pdf-5-FOSB
Genes (7): MAPK3 RAB17 RASAL1 RASD1 RHOB RHOU RHOV

Column: ISRN.ONCOLOGY2012-450267.pdf-6-Gene_name
Genes (39): ACTR3B ARID5B BCR CAMK1D CHKA DCAKD DDR1 DGCR2 EID2 EPHA1 EVI2B F11R FAABTP FOXD3 GPR65 INO80 ITPKC LMBRD2 NELFB NELFCD NYNRIN PCDH1 PPIP5K1 RAB17 RASD1 RBM8A RHOB RHOU RHOV RIPK4 RNF215 RTF1 SIK2 SLC66A2 STK35 TKFC TMEM131L TSPAN12 VMP1

Column: 450267.f1.pdf-0-Gene_Name
Caption: Supplementary Figure 1: Hierarchal clustering with all probes present on the array of the pre- and postoperative samples together with corresponding adjacent normal tissue shows overall similar expression profiles for the majority of the pre- and postoperative tumor pairs.Supplementary Figure 2: Hierarchical clustering of the samples using the differently expressed genes (FDR < 2.5%) separates the majority of the preoperative tumors from the corresponding postoperative tumors.Supplementary Figure 3: Molecular network showing the interaction between all the 228 differently expressed genes. The gene identifiers and corresponding expression values were uploaded into in the Ingenuity Pathway Analysis. Networks were then algorithmically generated based on their connectivity in Ingenuity's Knowledge Base. Molecules are represented as nodes, and the biological relationship between two nodes is represented as an edge (line). The intensity of the node color indicates the degree of up- (red) or down- (green) regulation. Nodes are displayed using various shapes that represent the functional class of the gene product.Supplementary Table 1: Significantly differently expressed genes between pre- and postoperative samples. All probes with FDR < 2.5% ranked according to SAM. Systematic names shown in brackets  Click here for additional data file
Genes (18): CX3CL1 CYP2D6 DEPP1 DUSP9 EEA1 HES1 LMBRD2 NCK2 NYNRIN PACSIN2 PCDH1 PLA2G3 PPIP5K1 RAB17 RHOB STARD13 TKFC WHRN

Column: 450267.f1.pdf-1-Gene_Name
Genes (16): ADAMTS1 ANAPC2 ANKRD35 BCR C21orf58 CIITA LRRC1 MAPK3 NCAPG2 PTPRE RASD1 SH2D3A SLC66A2 TRIB1 TRMT44 VMP1

Column: 450267.f1.pdf-2-Gene_Name
Genes (19): CASKIN2 ECHDC2 EDC4 ERO1B GOLGA2 HEATR5B HSPG2 INKA2 ITPKC MBD6 MSMO1 MYO10 PRDM11 RXRB SF3B3 SIK2 TAX1BP3 WDR26 ZZEF1

Column: 450267.f1.pdf-3-Gene_Name
Genes (16): ALS2CL BAG3 DIS3L2 DTNB F11R FOXD3 GPR155 GRB7 INPPL1 MTMR14 NELFB SLC25A4 TMEM97 TSC22D3 WASF2 ZW10

Column: 450267.f1.pdf-4-Gene_Name
Genes (18): ARID5B CYP2D6 DCAF1 DHRS11 FXR2 H6PD HIRIP3 IGF2BP2 MROH6 NDRG1 PPP6R2 PTPRE RASD1 RGMB RHOU SLC13A2 SP100 SPAG9

Column: 450267.f1.pdf-5-Gene_Name
Genes (16): ANO1 ATP1A4 BRCC3 CAMK1D CARS1 CHKA CHST10 FAABTP MFGE8 RASAL1 RBM8A RNPEP SPG7 SSBP2 UBL4A WHRN

Column: 450267.f1.pdf-6-Gene_Name
Genes (19): ANGEL2 ARHGEF9 CCN1 CNOT3 DDR1 EPHA1 GLTPD2 GPR65 POMGNT2 PPP2R3B RMND5A RNF185 RNF215 SDHA STK35 TBC1D17 TSPAN12 TUBA4A ZKSCAN5

Column: 450267.f1.pdf-7-Gene_Name
Genes (19): ARHGEF5 B4GALT4 CYTH2 DGCR2 GABARAP IMMT L3MBTL1 NFRKB RBBP8NL RHOV SCRN2 SETD1A SIX5 SLC22A12 SLC25A27 SPICE1 SPRY1 WAPL ZNF628

Column: 450267.f1.pdf-8-Gene_Name
Genes (18): ACTR3B BAHCC1 BCKDHB CCN1 DCAKD EID2 EWSR1 EXD2 FOSB HGS KMT5C OSMR PC RFT1 RIPK4 SEC24A SFPQ SPRY4

Column: 450267.f1.pdf-9-Gene_Name
Genes (15): ADAMDEC1 CSTF2T CTNNB1 DENND6B DUSP1 EVI2B EXD2 INO80 NELFCD PEX5 PIGS RAVER2 TMEM131L TRAM2 ZFP36
